Paper: PMC4834292
Source: Rummagene, which extracts columns of genes from supplementary tables. Genes are given as human symbols even where the study used another organism, and not in the table's order.

Column: v1.xml-Table_3-GENE
Genes (19): ALDH7A1, ARX, ATP7A, CDKL5, KCNQ2, KCNT1, MAGI2, PCDH19, PLCB1, PNKP, PNPO, POLG, SCN1A, SCN2A, SLC25A22, SLC2A1, SPTAN1, STXBP1, TBC1D24
